Gene lists read by software from the paper's tables and supplementary files (Rummagene). Names were converted to human gene symbols, whatever the organism studied; row order is not kept.

Genes (5): CD14 CD19 CD274 NCAM1 PTPRC
Column: BLOOD_BLD-2023-023787-mmc1.pdf-0-CD3

Paper: PMC12105720
